Paper: PMC9448722
Gene lists read by software from the paper's tables and supplementary files (Rummagene). Names were converted to human gene symbols, whatever the organism studied; row order is not kept.

Column: 42003_2022_3806_MOESM3_ESM.xlsx-Figure_1a-cancertype
Caption: the UCSC Xena browser (http://xena.ucsc.edu/). Source data for graphs is available in Supplementary Data **1**  Supplementary Data 1
Genes (18): AIM2 CASP1 CASP3 CASP4 CASP5 CASP8 GSDMB GSDMD GSDME IL18 IL1B MEFV NEK7 NLRC4 NLRP1 NLRP3 PYCARD SCAF11

Column: 42003_2022_3806_MOESM3_ESM.xlsx-Figure_3b-A375
Caption: the UCSC Xena browser (http://xena.ucsc.edu/). Source data for graphs is available in Supplementary Data **1**  Supplementary Data 1
Genes (10): IL12A IL17A IL18 IL1B IL23A IL6 MIF TGFB1 TGFBI TNF

Column: 42003_2022_3806_MOESM3_ESM.xlsx-Figure_3c-A375
Caption: the UCSC Xena browser (http://xena.ucsc.edu/). Source data for graphs is available in Supplementary Data **1**  Supplementary Data 1
Genes (7): CD274 HAVCR2 IDO1 LAG3 PDCD1LG2 TNFRSF8 VTCN1

Column: 42003_2022_3806_MOESM3_ESM.xlsx-Figure_3d-A375
Caption: the UCSC Xena browser (http://xena.ucsc.edu/). Source data for graphs is available in Supplementary Data **1**  Supplementary Data 1
Genes (9): IFIT1 IFIT2 IFIT3 IRF7 ISG20 MX1 MX2 RSAD2 TNFSF10

Column: 42003_2022_3806_MOESM3_ESM.xlsx-Figure_4b-id
Caption: the UCSC Xena browser (http://xena.ucsc.edu/). Source data for graphs is available in Supplementary Data **1**  Supplementary Data 1
Genes (17): AIM2 CASP1 CASP3 CASP4 CASP5 CASP8 GSDMB GSDMD GSDME IL18 IL1B MEFV NEK7 NLRC4 NLRP1 NLRP3 PYCARD
